Gene lists read by software from the paper's tables and supplementary files (Rummagene). Names were converted to human gene symbols, whatever the organism studied; row order is not kept.

Genes (36): ADGRV1 ATP1A2 CACNA1A CACNB4 CHRNA4 CHRNB1 CHRNB2 CLCN2 COMT CYP2C9 CYP3A5 EFHC1 GABRA1 GABRD GABRG2 GCH1 ISCU KCNA1 KCNQ2 KCNQ3 LGI1 MAPT NFU1 NHLRC1 NOVA2 SCN11A SCN1A SCN1B SCN2A SCN2B SCN3A SCN4A SCN5A SCN7A SCN8A SCN9A
Column: 1471-2164-9-622-S1.doc-1-Gene_or_protein
Caption: F-measure for gene synonym identification, protein-protein interaction identification and disease gene identification is 88%, 8**1**  Additional file 1Comparison of genes and proteins results with other systems. Detailed comparison of the results for genes and proteins identified by PolySearch and DDESC along with the detailed list of 45 DDESC genes  Click here for file

Genes (12): NOVA2 SCN11A SCN1A SCN1B SCN2A SCN2B SCN3A SCN4A SCN5A SCN7A SCN8A SCN9A
Column: 1471-2164-9-622-S1.doc-2-Gene_or_protein

Paper: PMC2631582
